Paper: PMC5485531
Source: Rummagene, which extracts columns of genes from supplementary tables. Genes are given as human symbols even where the study used another organism, and not in the table's order.

Column: genes-08-00167-s001.xlsx-Sheet1-Regulated_Gene
Caption: Click here for additional data file
Genes (1961): POGLUT1, KRCC1, CLCN7, GMFB, PIK3R6, FOXO3, TXNRD1, USP14, CLEC2D, AP2B1, TUBB6, GLS, C2CD2L, SLC25A47, ASMTL, POLR3G, ALDH3A2, RABL3, DHX37, SMAP1, CSTF3, GPR183, WNT3, ADARB1, ZNF839, NOTCH1, WIPI1, TBC1D23, MMGT1, ZFP91, FANCG, QNG1, KRT77, SNRPN, SLC15A3, ZPR1, FNBP1, ZNF462, SDHAF1, WFDC12, CRIM1, DDB1, CCNA1, LRIG1, P4HA2, SMC4, IFITM3, OSCAR, OR2A42, TRIM56, WWP2, SACK1E, CCNB1, FAM47B, TRIP10, FUT4, ATP6V0E1, SLC30A1, MYOF, JOSD1, LAMP2, MAP3K8, SRM, PPP2R5D, HERC5, GCGR, PRPS2, TMEM170A, C20orf141, PPP2R3A, SERGEF, EIF2B1, NUSAP1, FGF13, MAPK4, METTL3, ITM2C, HMGB2, DNM3, RBPJ, PSMC4, BMP2K, PDSS1, PXK, APOBR, COXFA4L3, DNASE2, LAMA5, HERPUD1, RPP25L, PIP4K2C, MT1X, LARP7, OSBPL1A, ITGA5, MRPL21, LAP3, TMEM9B, FAM171A1, SPCS1, HERPUD2, TXNRD2, SDHA, SQSTM1, AVL9, TAGAP, LTB, WDR62, CCDC32, LYPD6B, ARHGAP21, GAMT, HDHD2, SDCBP, POU2AF1, TMUB1, FOXB1, SGCE, IP6K2, IL27, PIEZO2, TMEM51, GPR15LG, ARL6IP5, AUTS2, BIN1, SMARCA5, TAF7, KMT2E, CYP7B1, EFNA3, MNAT1, EIF5B, TAGLN, TTLL5, RTKN, ACKR3, GDF15, FHL3, IGF2R, CYP1B1, PRKD2, FAAP100, CD8A, IGFBP3, ARHGAP18, FJX1, LTN1, RIPOR1, RAB5B, ARHGEF39, MTX1, BRD3, DENND3, CTR9, UQCR10, RNF34, PICK1, TOMM20L, FAM199X, MAPKAPK2, CRELD1, FGFRL1, TYMP, SPG21, MRPL42, IL27RA, ATG9A, CD3D, KRTAP5-5, SEC61A2, AXIN2, MTFR1, TYW1B, GSTK1, KRT17, AIM2, ZC3HC1, ZNF681, BUD23, CCDC50, MX2, NLRP3, AHI1, PPP1R21, SLC26A6, SIRPA, NSMCE2, PIP5K1A, IL20RB, SUGP2, MAFF, RRBP1, SNTB1, STOX1, GRAMD1B, XRN2, AP3B1, CD99, ADGRD1, ZFYVE1, SS18L2, BCL7B, SEC11C, SUV39H1, TMC7, ZNF507, OR2T5, TRHDE, ADCY6, MAD2L1, GABARAPL1, SLX4, PLP2, NEK6, LAMP3, HNRNPR, NPC1, CCNYL1, LUZP1, TSPAN31, CD74, UTP3, MTSS1, KDM3A, GMEB2, CD52, NBPF8, SPNS1, ZSWIM4, SRSF3, ZNF827, AHCTF1, DUSP10, LY9, UBXN2A, MRPS9, GRPR, TDP2, TRIP6, SERPINA9, SIX3, DRAM1, SLC30A5, CSGALNACT2, FBXO10, SPAG1, PKP4, ACLY, PIWIL4, DYRK1B, SIRPG, ZNF622, ZNF215, MCM3AP, DEGS1, ZNF106, AP1S1, HES1, NQO2, FRG2B, CAMLG, TM9SF3, NXT1, BCL2L11, IFNAR2, SLC9A3, KIAA0513, ZPBP2, INAVA, CDKN2A, OPTN, ZMYM3, GLO1, ABRACL, AGAP3, VKORC1, GCA, CREB3L3, BCL11A, DMAP1, MAP2K4, AAMDC, RNF13, GARNL3, MORF4L2, GM2A, AHR, VARS1, EIF2AK2, RAP1GDS1, APBA3, LSM6, TMED1, LBR, RUNX1, ZNF69, MASP1, ARMCX1, MGAT5, MIF4GD, TRIP4, ICAM3, BASP1, TYMS, HES4, PLPP1, IL10RA, CENPQ, UNG, CEPT1, MYH3, TBC1D24, ATP23, HBZ, ZNF12, BEND4, MIX23, ICAM4, ACAP1, ANKRD50, NLGN4Y, ZSCAN26, GPATCH4, SLC25A26, XRCC3, RNF19B, GPR18, LGALS3BP, IRF1, PLAC1, PSG4, PTEN, RFLNB, OR2Y1, SRD5A3, AQP9, TP53BP2, CENPM, IL11RA, YME1L1, ZDHHC14, YWHAE, RASA4, SLC35E3, ARPC2, DNMT3B, IPO11, LAD1, TNFSF12, VGLL4, NDUFAF2, RBIS, DAP, TP53INP1, GNB1L, MKNK2, ACSL1, GIMAP5, HCFC1R1, DDIT4, BLOC1S1, EBPL, SMARCC1, BTG3, YEATS4, MRPL35, ISL2, SPA17, ID3, ZNF326, FGD3, NOP2, PCDHB9, GARIN1A, WDHD1, ATP6V1G1, DROSHA, RNLS, BNIP3L, ADK, PGM1, ASPHD2, SETD6, IFT122, SASS6, TICAM2, ARSF, ZMAT5, SKAP2, HECTD2, NSFL1C, HNRNPA2B1, KLF5, CXXC5, MAG, PLPP6, MTHFD2, TERF2, PDGFA, MED10, S100A10, KCNS3, SF3A1, SS18L1, CCR7, IL21R, AASDH, PFKFB3, EWSR1, DIP2B, TDP1, WBP1, TOMM20, GNA12, TNFRSF14, BCL7C, ST6GALNAC4, GSX1, STRIP2, NUDT21, SEC13, NEDD8, SLC46A3, SNRPD3, P2RX5, FGF2, ICAM1, RBMS2, FAM53C, DTD1, WASHC1, RGS1, SYNE2, FGGY, NRROS, GZMH, ATP2A3, MND1, NFATC1, EXOSC3, NOL10, CETP, COPS8, CAPNS1, EXOSC4, IL12A, BMF, ECE2, TLCD1, KYNU, NUFIP2, KTI12, SNTB2, MCM4, ME1, DPP7, CYP20A1, CCDC102A, SLC37A1, FIGNL1, RASSF5, METTL1, HDHD5, SMG7, FOS, POLD1, FAM50A, CRYGB, TRIM9, AGTPBP1, COMMD3, HLA-F, C12orf43, MOGAT1, CAMK2D, FGR, HERC4, PCCA, FGFR4, MTMR4, MTHFD1, GSDMA, BCL2L1, COMMD2, ESYT1, DNAJB4, DCTN1, ITGB7, CARMIL1, AMT, GTPBP8, HYDIN, SERPINE2, COL9A2, EHD1, SRXN1, IFIT1, DIXDC1, ACRBP, S100A11, YIPF4, HAX1, SYNGR1, MCU, CCNL1, FEM1A, TRIM26, JUN, CNPY2, ZFP90, RNF41, CLIC6, DCXR, EDNRA, HLA-DRB4, RMI1, BSDC1, IDS, TRAF3IP2, BAG3, FITM1, ARAP2, TCTN1, PCBD1, TRIM17, P2RY11, BLZF1, SHROOM3, UAP1L1, GORAB, FSCN1, SLC25A22, TACO1, NOP56, IFNB1, UBL7, SV2B, NPAP1, ARPC1B, EXO5, DUSP11, GOT1, PHF5A, CNOT6, SPPL2A, CYP2C19, KHDC1, IRF7, LYZL1, DECR1, OTUD4, ADD3, PHLDA2, KCNK6, ANTXR2, MRPL53, NDUFB6, CLEC12A, KIR2DL5A, NUDT9, PIK3R4, FBXO5, RHBDD3, TCF19, FCRLB, MYADM, NIT2, CAST, DEK, EDF1, SIVA1, AMOT, PLEKHA1, HMGN5, RAD51C, SYNGR3, CLIP4, MOAP1, NEXMIF, NBPF20, TRIT1, RBPMS2, ADH1B, SLC22A24, MTMR2, DDX21, CDKN2AIP, ADA2, DMXL2, TNIK, CREM, PSPH, RPL37A, PPP2R3C, PRPF18, BIRC3, ANKFY1, EAF2, CHKA, RORA, ILDR2, PTBP3, CDK12, GPATCH8, HEBP2, SARS2, PRKAR1B, TXNL1, ERRFI1, NLRP12, IL18R1, TUBA1C, RPS27, MNX1, RASIP1, SIK3, B4GALNT1, COPS5, LMO2, ASCL2, STARD5, AIFM1, ICOS, TRMT112, CADPS2, SIRT4, BRMS1L, MCL1, STAT2, COXFA4, SEC22B, SMOX, CEP19, MSRA, DDR2, HIPK2, HDLBP, NKTR, GSDMB, SLC27A3, DOLK, RPP40, SLC39A8, PLAA, DCUN1D5, OLFM2, TPCN2, HACD4, LPAR2, STAT5A, BCAT1, EDC4, PHACTR1, ZNF37A, EIF4ENIF1, WDR41, RGS20, DDX41, SPCS3, IL7R, SLC35F2, SETX, TUBB2A, PSME3, SIRPD, BATF, LYZ, MXD4, TNIP3, TBC1D4, DHRS9, CLIC1, RPS28, TJAP1, EPB41L2, UPP1, NRDC, ASNS, PABPC3, CORO1A, HMOX1, CDK13, SYTL2, OGFRL1, DUSP23, TMEM145, CLEC2B, CNOT4, PBX4, SYMPK, HES5, SH2B3, IL17RB, PANX1, SIRT2, PIP5K1C, TMEM100, MFGE8, ATAD2, SPHK2, NT5DC3, STOM, PA2G4, CBL, POLA2, ANG, WBP2, PIGP, NUCB1, OFD1, PTPN22, TPST1, SRPRB, ORMDL3, UBOX5, ELL3, SLC25A23, RPL34, ARPP19, SON, MKI67, UPK3BL1, NHP2, KCTD11, S1PR1, ADAM23, CFAP91, DENND1A, LPXN, NUCKS1, FAM174A, SLC25A3, SOD1, GET4, THEM6, CACNB3, GUCY1B1, ULBP2, TAF10, SLFN11, RABEP1, GPER1, LCMT1, RHBDL2, PTGR1, CNIH1, ATPAF1, CASP1, UNC93B1, EP300, SLC1A5, NFKBIB, IL2RA, NCF2, SLC2A5, MAP2K5, TM6SF1, RBX1, RER1, LCOR, PLAUR, CCL25, SHTN1, SLC35B4, PARP10, ZHX2, INHBE, GOT2, IMP4, STXBP2, GBP2, TLE5, NOL12, PLCB2, TBCE, BAMBI, NME8, NME4, FLRT2, UTP15, CCNQ, SZRD1, TULP4, STARD3, GUCY1A1, AGBL5, WARS1, MMD, CAMSAP2, ACTR3, MFSD6, GDI1, NHERF1, ZNF491, FARSA, LYRM2, KIR2DS2, MAP7D3, TMUB2, CDK4, ZNF148, MYO1D, LRP8, UBE2L6, C8orf33, VASH2, ATG10, ENKD1, FEZ1, ANXA6, FAM20C, PRDM1, NAP1L1, MOB3C, CCDC91, MYRF, CDNF, KDM3B, LACTB, PWP1, CSNK1G3, OAS1, GPM6A, FCGR2A, CLEC5A, PFN1, OR6T1, PACS1, RBM33, DLGAP4, MYC, UBE2E3, CBX6, RASA1, KIF24, PRKACB, SLC46A2, ENG, POLDIP3, TLE4, CDT1, ARHGAP4, TRIM21, SECISBP2L, CIDEB, SULT1A2, PNPT1, CERK, SHMT1, SIGLEC14, FANCE, HERC1, KIF13B, MYB, GNAI2, IFI27L1, ARHGAP1, GOLGB1, ZMIZ1, KIF3B, TRPC4AP, PIGK, USP24, TAP1, NAT9, MCOLN2, CHST10, MNT, TTC5, PSMA4, LRP10, CDKN1A, LYN, CR2, ANKS1A, TGOLN2, CCL4L1, GCSAM, SP110, RIMS1, RAB24, SPACDR, GET1, SFTPD, AUH, RPS6KA3, GBP4, CHAF1B, SLC25A42, GPBP1, LMOD3, SELENON, PTPRA, PDE4B, TMEM192, SP140L, FGFBP2, ACO1, TYSND1, ZNF804A, PON2, S100A13, MRPL57, COX6B1, HNRNPA1, DEDD, JMJD1C, MEOX1, CAPN9, FBXL18, TSC22D1, PEX14, PRKDC, ERCC2, IL18RAP, CYBRD1, IRF8, MSRB1, KPNA2, IL2RG, TNFRSF13C, PHB1, NCDN, ZNF513, DDX17, RBFOX1, SLC16A5, SLX4IP, AZIN1, SLC30A7, ZBTB46, HEMK2, SHC1, NEU1, EIF5A, HESX1, KLHL28, PEX16, SLAIN2, METTL13, BKGD, DPF2, CD1D, MKRN2, CACNB2, BRMS1, SMARCC2, RPS4Y1, CCNC, CCDC106, ZNF84, PRKAG2, DNAJB14, EPB41L5, RASSF6, IL22RA2, MGAT4B, FAHD1, NUDT5, AQP6, SCNN1B, SEPHS2, ZNF285, PNN, TMEM80, ELF4, N4BP2L2, ACY3, ANXA11, SRFBP1, CORO2A, NDUFAF4, TAF6L, C1QTNF6, SLC11A1, PCGF1, TMEM116, CYTH3, FHOD3, PTRH2, LITAF, CLYBL, ELP3, RANBP3L, RNF145, WDR54, TMEM50B, FNIP1, DNM2, DEFB132, MAGEC3, LRRC1, C2orf78, MRPL47, HLX, NPRL3, TPST2, ZC3HAV1, MED19, PTPRG, BCL6, SH3KBP1, GLMP, C1GALT1C1, COQ2, PSRC1, CPSF2, ACTN1, CRACDL, NXT2, CIAPIN1, WDR46, KIF11, BCAR3, PTER, TBX6, TARBP1, ZKSCAN4, CTCFL, ATF6B, LRRC20, AP2A1, NFIB, TNFSF12-TNFSF13, PRR5, RAC2, TESPA1, CLDN12, RIPK2, ARHGAP9, SPIRE1, RASSF7, GLIS3, ARL11, SLC39A11, RBM42, CEND1, VCL, CD164, PXMP4, IRAG2, LGALS9, ZNF266, MDP1, SLC35A1, CYTH1, OMA1, DNAJB11, TPP1, SYT17, PVRIG, IKZF1, GPN3, TOX2, RAI1, RFC4, HIKESHI, PTP4A3, TCFL5, LPAR5, CACNG3, REL, CAMKK2, TRIM27, BID, RPL22L1, BSG, NIPSNAP2, CCP110, MAP6, ELMO1, NIPSNAP3A, ZNF329, CXCL8, ICAM2, GPR6, BRPF1, ZMYM6, SNX24, NT5E, GART, COCH, MSX1, PECR, CDC42EP4, BPHL, EIF4G1, SKP1, NIPSNAP1, NCEH1, RDH10, CCR3, TGFBR3, CBX3, POU2F3, GLRX5, RAB11FIP1, XYLT1, ITGB1, NIN, PREB, PARP9, DALRD3, CELF2, TOB1, AKAP9, SF1, SMC2, CSRP2, ZNF227, C1orf226, ERBB3, RP9, NANS, IFNGR1, FLYWCH2, ZNF543, PIP4P2, KCNMB3, TMEM79, MARCKS, SLAMF6, MED24, SEL1L3, ACAD10, TRAK1, SLC36A1, OPA1, SNRNP25, DMC1, PPP1R15A, MRPL22, KRT9, DENND1B, CDC42EP5, ATP5MC2, FLAD1, HMBS, OASL, FAM53A, GINM1, TNFRSF11B, CFDP1, TCEAL4, AMFR, IKZF4, SLC25A51, BCL2L2, SLC75A1, HMX2, ITGB1BP1, MSL3, HLA-DOA, ARF5, ACYP1, TECPR1, FKRP, IL7, CLN3, SOCS1, CPOX, DHX30, CXCR4, JADE3, NCAPD2, MNDA, TSPAN32, ATP11B, TUBGCP2, CENPV, NEIL2, CCR1, IMPDH2, SLC48A1, MTDH, TMEM154, OXTR, SLC22A2, CGGBP1, ABCA6, IL10RB, SPIN2B, PCK2, SEC24B, PSMB3, SMAD7, PLD1, IKZF3, TRMT10C, AKR7A2, ACTN4, KTN1, PPP1R16A, IL16, TGM2, GFPT1, FKBP9, ALKBH5, IRF2BP2, UQCC3, PMS1, PHF19, DDX59, ITPR1, UBE2D2, ZNF10, VGLL1, OAS2, HLA-DRA, ZNF189, TLCD3A, DCBLD1, ATM, BABAM2, ATIC, RTTN, RTRAF, CDK2, IFT80, RAB4B, CTDSP1, GTSF1, RRP12, CDC37, SLF1, PGAP3, RPAP1, ST6GAL1, CHL1, TLR8, SEC61G, RNF213, PDLIM2, WDR70, BOLA2, TVP23B, BET1, DTX3, CLEC16A, PCDHB15, RASGEF1C, C11orf68, MT1E, ATP6V1D, OS9, KIF19, AGK, SHPK, CCDC86, LY96, PLOD3, BAGE5, H3-3A, CD58, ANKRD37, IPO8, CLK3, NLRP2, D2HGDH, LTBR, WIPF1, CTSH, ARMH3, WDR4, DNAH1, WTAP, MAPK14, EEF1AKMT3, CEP128, CHD4, CTAGE6, NOMO3, DONSON, KCND2, SNX29, LYAR, EDEM1, UBE2V1, CD83, XPO1, SOAT1, DHFR, ARHGDIA, USP18, TRIB2, ATP5PO, ZWINT, LASP1, CHCHD7, CEBPD, CD82, TNFRSF18, CPNE1, SERPINB1, TRPC6, PHC2, NDUFC1, AMY2A, PTCRA, LIAT1, RCBTB2, CUL5, ADH5, SLC44A1, TM7SF2, CD28, TUFM, TUT4, POGLUT3, MYH9, HNRNPAB, SQOR, RPAIN, SPDYA, LEKR1, JAM2, HLA-G, PTTG1IP, CRY1, CDK5R1, SULT1A1, ELOVL6, NUCB2, NFKBIE, LY6E, SHROOM4, SLC67A1, METTL25, AFDN, SAR1B, FCN1, TMEM88, ZBTB24, MRPL51, CXCR6, ADCY3, MYO9B, CYB561, KMO, ID2, EXOC1, KCNN4, AKAP7, MSH6, RSPH3, CHAF1A, RTL8A, IFIT2, SSR4, POLD3, DNAJC10, RYK, PPM1A, ZNF394, ZNF786, PSMD14, SIRAL2, ECH1, BUB1B, CHDH, OR5B3, MSI2, PROK1, CAT, PITPNC1, PACSIN1, MTCL3, THYN1, CAAP1, YWHAB, RSL24D1, RADIL, MAPK1IP1L, APOO, PPM1M, ANKRD6, MFF, STING1, ZNF446, MAD2L1BP, MRPS22, ATP6V0D1, HLA-DPB1, WDR87, FAM110B, EMID1, HMGB1, DYNC1H1, MCUR1, MMADHC, STIM2, ZMAT3, ABCG1, WDR48, TRIM68, PRELID1, SMARCE1, MCOLN3, POLR3B, FEZF1, GALNT10, BCHE, LARS1, ZNF395, RHOBTB2, GRB10, TEX9, UBE3A, OCEL1, PCM1, CSNK1G1, SLC4A8, REX1BD, FLYWCH1, TMSB4X, ANAPC11, PANK1, RHOG, TGFB1I1, ZNF32, SP4, OSBPL8, SLC37A4, OR4C46, LRRC42, MLKL, FOXO4, TTC19, RPS26, CYB5D1, ADAD2, LHX1, TCF15, CREBRF, TRAF7, SLC10A7, NCOA7, EGR1, FAM161A, SPOPL, PLCL2, TMEM141, TCP1, SPTAN1, RETREG2, VPS37B, FAAP20, METTL21A, PELI1, PNKD, MYO1C, ZNF549, C1orf162, HOXA5, SF3B6, ARMC7, SLC8A2, ZNF280D, ANKRD24, FOXA1, FRMD4B, MTMR3, ATXN2, MRPL18, MOGS, MIA3, SLAIN1, LYSET, EXOSC7, RASGRP1, UVSSA, ATG4B, PRRG4, NRXN2, NENF, BAZ2B, TMEM131, CTNNAL1, DYNLRB1, SNRPD2, SP3, SHFL, IFI16, NFE2L2, FAM110A, DNAJB9, BBS4, PUSL1, ERICH3, ST7, MVP, TLR10, LY86, HAGH, RHNO1, NT5DC2, ZC3H8, RRP7A, CLIC2, MTFP1, BCCIP, SMIM14, CD37, GLB1, DCTPP1, UBE2F, THAP10, BTLA, EEF2, ARHGAP24, LRRTM1, HGS, DUS3L, GINS3, AFAP1L2, SSPN, SNAPC3, CKS2, SLC1A1, PRMT2, HNRNPL, ATP5F1B, PTPRK, TLDC2, KIFBP, RPL6, PARL, TSC22D3, SLAMF1, SRPK1, ZBTB25, PPP1R1C, GRK5, ARHGAP25, DHTKD1, ATF3, TCL1A, IL10, STAT1, DNPH1, HOXC4, MED4, TYK2, MDH1, LIG3, SASH1, ZBTB8A, BORCS5, FHL2, CD9, CAVIN3, NEURL3, DDX23, TRPV2, PSMB10, ARHGEF2, TNFSF13B, CHMP7, HEBP1, CD151, G3BP1, PKP2, TAOK2, PSMD6, CALML4, JARID2, CDC42BPA, ACP5, TSFM, GLIPR2, WDR19, PSTPIP2, ALDH2, UBE2S, LRRC8D, SLC29A2, ITPKB, BRD4, ACER1, SLC5A6, MAPK13, SLC25A29, CDKN2B, NAA10, ZNF519, BCL2, PICALM, IFFO2, DUSP12, HYAL3, SRSF4, ALS2, TUBA4A, EXOC8, BOP1, SF3B5, MCM6, MOSPD3, TREML2, BIRC2, KHSRP, ALG13, OR5H2, UBASH3A, TUBD1, NAA50, CNR1, DHX36, LHX3, TAAR6, PPM1K, FBXO48, UBE2E2, PFN2, OR52W1, RABGAP1L, MPC2, C21orf91, RAB15, TPGS2, UPF2, CMTM7, MAPK1, P4HA1, CLEC1A, KIF5C, SUMF2, METTL6, LIPH, GDPD4, C19orf53, TNFRSF21, THRAP3, GBP1, ONECUT2, EEF1B2, SLC9D1, TATDN2, CTLA4, MACROH2A1, CIMAP1B, KDM5D, INO80B, ZNF142, CRLF3, UFM1, CTNNA1, CLK4, LAMTOR2, RRAGA, VRK1, RAP1B, RGL4, ZBED2, KRT18, TRIM71, PKD1, STAT3, XPO7, MEIS2, ZMYM5, ZBTB49, GIGYF1, KDM4A, C22orf39, CD69, SLC43A2, MAPKAPK3, SLCO4C1, NSD3, ARHGAP19, LYSMD3, SORL1, ARHGAP17, MAST3, CST3, RPL17, DEXI, ENO3, TARBP2, SLC35B2, GLDC, TIMD4, RPL36, STK38L, MACF1, GSAP, BEX5, XRCC5, CTPS2, NR2F2, TCN2, DNTTIP2, P2RY8, PIM3, TMCO1, CDC42, PLPP2, KLF10, NCF4, ZNF334, UBR7, BFSP2, DHX9, TSPAN17, RBMS1, EML3, RDH5, TADA2A, ZC3H10, TRAF3IP3, SAT2, SULF2, GMNN, TIMM23, SPATA13, TRMT1L, COQ6, SAFB, DTX3L, SLC71A2, PTPN6, RAD23B, PDCD10, TCERG1L, ZFAND2A, TNFRSF8, FAM89A, CKLF, CCL5, CDH8, CHD2, SEC61B, NUP50, PHGDH, CCDC198, F8A1, MYOCD, PDE4A, PBDC1, PEAK3, KDELR3, KIDINS220, IFI6, FAS, PTPN2, DERA, PLSCR1, CYP27B1, NME7, WASHC3, NABP1, NOS2, RMI2, ZNF697, FBXL20, MVD, RANBP6, TNFRSF11A, RPL10A, PIK3CD, SNX3, ETFB, PPP2R2A, KDM6A, UBA1, LIAS, CTXN1, DYRK3, RRN3, TMEM123, SMG8, AFF3, JUND, ZNF322, C1QTNF12, SP140, MBL2, NAA38, SYCP1, RPLP1, PLA2G4C, ZNF16, KLF6, GNPDA2, APOL2, GMDS, FTO, SNRPD1, LHFPL6, SH3GL1, PLD6, PDPK1, GPX7, NRP2, CD276, RNF121, TOMM6, ITFG1, TENM4, DUSP5, IL12RB1, SNX2, SEMA7A, PCED1A, DOK4, TMC6, ENPP4, MYL5, TNFSF14, SORT1, MAPT, CHCHD10, ADNP, DNAH6, NEK2, CPSF1, XAF1, PSMB8, LMO3, PLXNA1, TBX15, KREMEN2, NCOA1, ARHGDIB, SUOX, BHLHE40, ADAMTSL2, MS4A7, RPS6KA6, DKK1, SLC29A1, ZBP1, FABP5, SGCB, HCK, SLC66A3, HMHB1, PCDHB1, NRIP1, LAT2, NEMP1, MOB3A, TMED4, RTCA, FXR2, TAF1D, FADS2, ZNF546, EVI2B, MAP3K7CL, CGB1, BCL2L12, TBC1D9, TAP2, ACER2, GLCCI1, RAB3IP, HVCN1, PTK7, DBI, NCBP2, KANK1, PRRT3, REEP5, EMILIN2, TAF1C, FOXI1, DNMT1, SGF29, RIMKLB, ST3GAL1, NCKAP5, EIF3CL, TASP1, PLXDC2, KATNIP, ATXN3, FAM50B, BUB1, MB21D2, CAPSL, PPP2R2B, SCAPER, JAZF1, TBL1X, ZNF493, OSGEP, ABCA10, WDR33, FHIP2A, EIF3M, HDGF, RIOK1, ALG3, HFE, SBK1, HAUS1, EIF1B, TMT1A, ST3GAL4, MCEE, NRDE2, KDM7A, MUC1, RRP15, GRIN1, RCN1, CIITA, ABCG4, ADGRL3, SENP6, SCAND1, NBPF10, TMPRSS3, C11orf16, CD226, HCAR1, LYPLAL1, CD86, TRIM69, MT1H, CFAP418, IFIH1, SSBP1, PPP1R16B, HNF1B, NDUFAF8, PLCB4, NDUFA10, PDLIM1, IMPA2, ZNF695, COX11, SALL2, NUMA1, PRPF19, ENTR1, ARHGEF7, MX1, STAT4, PALD1, MTIF3, COA6, ERAP2, ACAD8, NEIL1, ZNF761, CD14, GABPB2, ZNF470, DBNDD2, ADCY7, COL22A1, PRKCE, HSD17B3, CTRB2, CDH19, IL23R, VAMP4

Column: genes-08-00167-s001.xlsx-Sheet1-Locus_Name
Caption: Click here for additional data file
Genes (47): PGM1, ZFP36L1, IL2, GLIS3, TH, RPS26, CTLA4, GSDMB, SH2B3, CENPW, SIRPG, CLEC2D, CAMSAP2, TNP2, DNAH2, BLTP1, NAA25, TAGAP, CD226, IL18RAP, FUT2, PTPN22, SGF29, IFIH1, ADAD1, METTL1, SKAP2, UBASH3A, BACH2, SLC11A1, IKZF1, TLX2, PTPN2, PRKCQ, TYK2, PRKD2, CTRB1, CTSH, C1QTNF6, INHBE, IL10, IL7R, CUX2, CLEC16A, CYP27B1, CD69, ERBB3

Column: genes-08-00167.nxml--Gene
Caption: cells, and one gene in monocytes. The list of these genes is provided in **Table 2**  List of cell-type specific trans-regulated genesTrans-GeneCCL5CRLF3CYP2C19FOSGBP4MIFNALP12ZMYM5GRAMD1BKCTD11
Genes (5): STAT1, AQP9, IP6K2, UBE2L6, DPF2

Column: genes-08-00167.nxml--Peripheral_Blood
Caption: cells, and one gene in monocytes. The list of these genes is provided in **Table 2**  List of cell-type specific trans-regulated genesTrans-GeneCCL5CRLF3CYP2C19FOSGBP4MIFNALP12ZMYM5GRAMD1BKCTD11
Genes (11): IRF8, EIF5A, P2RY11, SLC39A8, TEX9, FAHD1, DERA, TUBB6, MEIS2, ID2, NCOA7

Column: genes-08-00167.nxml--Unnamed_3
Caption: cells, and one gene in monocytes. The list of these genes is provided in **Table 2**  List of cell-type specific trans-regulated genesTrans-GeneCCL5CRLF3CYP2C19FOSGBP4MIFNALP12ZMYM5GRAMD1BKCTD11
Genes (10): ZMYM5, MIF, FOS, CCL5, NLRP12, KCTD11, CRLF3, CYP2C19, GRAMD1B, GBP4
